Paper: PMC12153128 (part 1 of 9)
Gene lists read by software from the paper's tables and supplementary files (Rummagene). Names were converted to human gene symbols, whatever the organism studied; row order is not kept.

Column: 10020_2025_1266_MOESM3_ESM.xlsx-cluster0-gene
Genes (172): PTPRM, CALM1, ID1, FOXF1, TLNRD1, HPGD, LAYN, ID3, ARRB1, AFF3, CD9, EPAS1, SEMA6A, TMEM123, SH3GLB1, AHR, PSMB9, TPST2, ITGA4, IFITM3, JCAD, TM4SF1, EPHB4, ACVRL1, ETS1, MSN, AKAP12, PTPRB, CDKN1A, ADGRF5, TEK, PLK2, ATP1B3, CLEC1A, GNAI2, GPIHBP1, LIMS2, CEMIP2, LAPTM5, ADGRL2, GASK1B, CARHSP1, SGK1, KIAA1217, CD47, RIPOR1, ADGRE5, MYZAP, CD59, TBX3, SHE, BMPR2, TMSB4X, PLVAP, ENG, DCAF7, CRYBG3, MVB12A, S1PR1, TMCC3, SMAD6, SCARF1, CAVIN3, HEG1, CCND1, PALMD, ADAM15, ADRB1, UCP2, PECAM1, KDR, COL4A1, RARRES2, RASAL2, ARHGEF12, RBP1, RAMP2, PDGFB, LYVE1, CLEC2D, CALCRL, USHBP1, ERG, CAV2, CYYR1, SPTLC2, NT5E, SPTBN1, TMEM100, LDB2, SQOR, PRKCH, GNG11, LMO2, PTPRG, SOX17, FZD4, ECSCR, TIMP3, GARRE1, CALCOCO2, EPB41L2, CLEC3B, CLIC4, EMCN, KTN1, CAV1, DTNBP1, NPDC1, RDX, RGCC, STOM, TJP1, REEP3, LPAR6, NRP1, SLCO2A1, FLI1, ROBO4, ARHGAP29, KLF2, LIFR, SLC3A2, EMP1, CLEC14A, RPS6KA3, MMRN2, IL6ST, CLIC2, TM4SF18, EMP2, JUP, NOTCH1, DPP4, PCDH17, CDH5, CCDC85B, TIMP4, PREX2, DOCK9, B2M, FAM110D, TNFSF10, KLF3, ADGRL4, HECW2, GYPC, EGFL7, APP, HSPA12B, ITGA1, ELK3, CXCL16, PSMB10, SPARCL1, THSD1, TCF4, ILDR2, THBD, TMOD3, TAMALIN, CD34, TAGLN2, EDNRB, TXNIP, CDC42EP1, PEA15, TCN2, RASIP1, TACC1, PAM, CNN3

Column: 10020_2025_1266_MOESM3_ESM.xlsx-cluster0-genes_no_LOC
Genes (181): ADGRL2, APOA1, TM4SF18, IFITM1, ADRB1, CDKN1A, SHE, TCN2, KLF3, EMP1, TMEM123, CALM1, LPAR6, LYVE1, PDGFB, FZD4, TMOD3, LDB2, RIPOR1, CDC42EP1, GBP2, ILDR2, RPS6KA3, ETS1, MMRN2, PCDH17, FOXF1, USHBP1, ECSCR, EMP2, LIMS2, CLEC2D, TM4SF1, APP, RAMP2, TEK, SGK1, TCF4, KLF2, ARHGEF12, TPST2, RASAL2, ID3, LAPTM5, SCARF1, KIAA1217, PLVAP, PREX2, ACVRL1, CALCOCO2, FLI1, THBD, MYZAP, S1PR1, JCAD, KDR, EPB41L2, CAVIN3, RASIP1, PTPRG, TAGLN2, GNG11, PRKCH, CD36, HPGD, DTNBP1, MVB12A, CRYBG3, TMCC3, GARRE1, ERG, PTPRB, SOX17, ITGA4, CLEC14A, ATP1B3, RARRES2, HSPA12B, PSMB9, SH3GLB1, AFF3, TNFSF10, EPAS1, PSMB10, CLEC2B, CD59, BMPR2, RGCC, HEG1, PALMD, EPHB4, CAV1, DPP4, AHR, GYPC, KTN1, JUP, ROBO4, MSN, CLEC3B, ELK3, PALM2AKAP2, FAM110D, PEA15, TXNIP, GPIHBP1, ITGA1, LIFR, SPTBN1, CCND1, DOCK9, B2M, CD34, RBP1, CD47, EMCN, CEMIP2, STOM, IFITM3, ARHGAP29, CLIC4, CXCL16, LAYN, COL4A1, THSD1, CALCRL, SLC3A2, PECAM1, CLIC2, SLCO2A1, PLK2, ADGRE5, CD46, RDX, GNAI2, MAL, REEP3, SQOR, ID1, IL6ST, ARRB1, SMAD6, TJP1, SPARCL1, ADGRL4, YBX3, AKAP12, CAV2, TLNRD1, CARHSP1, TMSB4X, ADAM15, CDH5, DCAF7, EGFL7, SPTLC2, CCDC85B, NRP1, CYYR1, UCP2, PAM, TAMALIN, GASK1B, HECW2, NPDC1, SEMA6A, PTPRM, TIMP3, CNN3, CLEC1A, ENG, CD9, ADGRF5, NT5E, EDNRB, TIMP4, LMO2, NOTCH1, TBX3, TACC1, TMEM100

Column: 10020_2025_1266_MOESM3_ESM.xlsx-cluster1-gene
Genes (304): TMEM59, SELENBP1, S100A2, GPRC5A, NTAQ1, UTRN, WWC2, OPTN, CLDN18, CD9, MIF, SFTA2, NPNT, TSPAN15, LAMA5, CGNL1, TP53BP2, EMP2, TMEM65, AGER, BACE2, CNIH4, CAVIN2, IQGAP1, NPC1, EPB41L1, CCSER2, ALDH1A1, PDLIM2, CTNNA1, PLA2R1, ITGB4, SEMA3E, COL4A3, HOPX, DIAPH1, MARVELD2, PTTG1IP, AQP5, ALDH2, PCYOX1, SELENOW, NFYC, TPPP3, CELF2, PLCE1, PCMTD1, MBIP, F2RL2, INHA, RAB25, SAMD12, PI4KA, MAGI3, TEAD1, ATP11A, VEPH1, CADM1, GSK3B, ID4, CAT, JADE1, ARHGEF26, SUN1, NDRG2, TACC1, GOLGA4, CGN, ENPP5, SLC26A2, SGMS2, SYPL1, CLIC5, MATN4, PLEKHB1, OCLN, EDIL3, APBB2, SEMA3B, BICD1, PTPN3, SLC1A1, LAMA3, TWSG1, TLCD1, NECTIN3, PHACTR1, AOX1, LRBA, PTPRE, ID2, POR, PIAS1, ERBB3, ANO1, FERMT2, TGFB2, FZD2, CDC42BPG, EPHX1, TMEM139, ADIPOR2, HSD17B13, PRDX5, TACSTD2, FOXA2, PDZD2, TSTD1, PTGR1, TMOD1, SNX4, ARHGAP31, ANXA3, FGFR1, BLVRB, ARHGAP5, FMNL2, MYOF, PPP1CB, PTPRF, NKX2-1, SERPINE1, CRYL1, TM7SF2, HSD17B11, MT-ND2, KRT18, PHLDB2, LOXL3, ANXA1, RTKN2, ALCAM, RALBP1, APLP2, HYCC1, CYSTM1, VAMP8, PRRG4, ANXA2, VEGFA, EIF2AK4, EPB41L5, BCAM, NBEAL1, TSPAN13, SLC25A24, PERP, TAOK1, CLDN7, USP4, IRX5, BMPR1A, PLS3, SMAP1, AHNAK, CUX1, N4BP2L1, MPZL2, TMEM64, DSG2, DSTN, PHLDA1, SMC6, ATXN2, FADS3, LGALS3, SPINT2, FARP1, STXBP2, ERRFI1, SESN1, WNK1, DMD, GSTA1, PDPN, IRX1, TST, TNS1, ZKSCAN1, GLS, PKDCC, OSBPL3, PMP22, PRR15L, KRT7, PXDC1, CC2D1B, GPM6A, MYH14, MYO9A, ADM, LRRC1, ATP13A3, S100A11, HES1, PARD6B, ADAM10, NDFIP2, FAM234A, COL4A4, CYB5A, NFE2L2, MDH1, NPEPPS, PHACTR2, MAL2, DTNA, LAMB3, CCDC141, NEBL, SCEL, WFDC2, SOD1, FLNA, AGRN, SECISBP2L, CAPN2, DPEP1, KIF1C, MFHAS1, DDX47, SLC34A2, NREP, STX11, MME, KRT8, KRTCAP3, CAV1, PRSS35, RAB21, GATA6, RNF181, EXO5, CDH1, SEMA6D, HMOX2, FRMD4B, SCAF11, AMOTL2, ASAH1, FLRT3, RAB11FIP2, KPNA3, ALAS1, ANKRD29, MAGI1, MPRIP, OSGIN2, LMO7, F11R, PPP1R9A, MYO1B, FRMD3, LGMN, KLF5, PRKCZ, TMEM238, GJA1, RHOBTB3, CAV2, SCNN1B, PRSS8, PSAP, MACF1, ANGPTL2, PRDX6, LIMCH1, UCP2, DSP, EZR, CTSH, CD164, CLTB, MGST1, CBY1, EPS8L1, KLHL24, SPOCK2, TNS3, PAWR, NOXO1, MBOAT1, HPCAL1, CALM2, MBTPS1, TMEM125, IDH1, GLRX5, LRRFIP1, ITGB6, GSTT2B, REEP5, S100A10, TXN, NEDD4L, PALS1, DDR1, EPCAM, YPEL3, PPL, LPIN2, MYL6, STX7, PON3

Column: 10020_2025_1266_MOESM3_ESM.xlsx-cluster1-genes_no_LOC
Genes (317): S100A2, TXN, CAV1, NKX2-1, PCMTD1, RAB25, TP53BP2, CADM1, FMNL2, ANXA3, MARVELD2, HMOX2, AHNAK, AGER, RAB21, ANKRD29, EPS8L1, EZR, FGFR1, PTGR1, SYPL1, CUX1, SCAF11, CC2D1B, MACF1, TLCD1, USP4, F2RL2, PALS1, PPP1R9A, TSPAN13, SESN1, DSG2, PTPRF, ARHGAP5, ATP11A, CBY1, ATXN2, MDH1, ADAM10, LMO7, PHACTR1, SLC44A2, CCSER2, SLC1A1, HYCC1, DDR1, PTPRE, NEBL, MAGI3, FZD2, MYO9A, NDRG2, TEAD1, GLS, ANXA2, TNS3, SELENBP1, RNF181, ANO1, KRTCAP3, AOX1, FRMD3, PMP22, TNS1, EPB41L1, VEGFA, S100A11, CCDC141, TMEM139, PSAP, KLF5, KLHL24, CRYL1, CTNNA1, ID4, GPRC5A, SGMS2, WFDC2, GPM6A, KIF1C, YPEL3, LAMA5, STX7, MYL6, NTAQ1, UCP2, SECISBP2L, MYH14, TMEM64, ENPP5, SLC34A2, CDC42BPG, DDX47, SOD1, GSTT2B, FXYD6, PARD6B, ID2, PI4KA, GATA6, TMEM125, CAPN2, CELF2, FADS3, TST, CALM2, ALDH1A1, HOPX, RAB11FIP2, INHA, EPB41L5, MBTPS1, ITGB4, EPCAM, SEMA3E, RALBP1, GLRX5, FLRT3, PLCE1, F11R, MPZL2, SAMD12, DIAPH1, ANGPTL2, SEMA6D, TSTD1, S100A10, NEDD4L, MFHAS1, FARP1, PERP, TMOD1, ADM, CLDN7, CTSH, PDPN, PLEKHB1, MAGI1, PRSS35, BACE2, PIAS1, IRX2, LGALS3, NBEAL1, TMEM65, ALDH2, HSD17B11, NPEPPS, TWSG1, OCLN, EXO5, SFTA2, DSP, AMOTL2, LAMB3, SLC26A2, LIMCH1, TMT1A, CLIC5, ERRFI1, NPNT, ARHGAP31, CNIH4, CAT, PXDC1, EIF2AK4, CAV2, GJA1, PDZD2, CGNL1, KRT8, STX11, IDI1, COL4A4, SMC6, BICD1, APLP2, ASAH1, PLS3, PHACTR2, HPCAL1, POR, LRBA, PTPN3, SEMA3B, AQP5, MYO1B, SLC25A24, MATN4, SERPINE1, MGST1, EPHX1, PDLIM2, SUN1, MBOAT1, TAOK1, ANXA1, KRT18, LAMA3, MIF, NFYC, TM7SF2, BCAM, IQGAP1, IDH1, JADE1, GSTA1, TACC1, CLTB, TSPAN15, RHOBTB3, DMD, MT-ND2, POGLUT3, KPNA3, NFE2L2, CNN2, NOXO1, COL4A3, OPTN, KRT7, APBB2, LRRC1, IRX1, GSTO1, FERMT2, MISP3, BMPR1A, PPL, PRDX5, TMEM238, PRKCZ, ARHGEF26, MYOF, PLA2R1, SULT1A1, PAWR, FAM234A, LGMN, STXBP2, PRRG4, MPRIP, CD164, LPIN2, RTKN2, CYB5A, EDIL3, OSBPL3, PHLDB2, CLDN18, SCNN1B, IRX5, CD9, MME, TACSTD2, MAL2, TGFB2, DPEP1, ITGB6, FLNA, ATP13A3, CDH1, CAVIN2, PCYOX1, VEPH1, SMAP1, PTTG1IP, GSK3B, SCEL, N4BP2L1, TPPP3, WNK1, PRR15L, SPINT2, OSGIN2, DSTN, HES1, REEP5, ADIPOR2, TMEM59, NPC1, CGN, PON3, CXCL17, WWC2, PRSS8, PKDCC, ZKSCAN1, BLVRB, NREP, CYSTM1, SPOCK2, PPP1CB, FOXA2, EMP2, GOLGA4, AGRN, UTRN, PHLDA1, PALM2AKAP2, KRT19, LOXL3, SELENOW, ALCAM, VAMP8, NECTIN3, ALAS1, MBIP, NDFIP2, HSD17B13, SNX4, PRDX6, LRRFIP1, ERBB3, DTNA, FRMD4B

Column: 10020_2025_1266_MOESM3_ESM.xlsx-cluster2-gene; 10020_2025_1266_MOESM3_ESM.xlsx-cluster2-genes_no_LOC
Genes (43): CSTB, CALD1, CD44, COL3A1, FLRT2, MGP, MYBPC2, PLAC9, GPX3, JUNB, F2RL2, FSTL1, SPRY1, F2R, HSP90AA1, TBX4, JUN, IGF2, SERPINE2, THBS1, TGFBR3, EVA1B, REXO2, TGFBI, NES, ABI3BP, COL12A1, ROBO2, DCN, NFIL3, PID1, PDGFRA, VIM, ADAMTS1, ELN, PMEPA1, COL4A1, APOE, COL5A2, COL6A1, MYH10, NDNF, SDC2

Column: 10020_2025_1266_MOESM3_ESM.xlsx-cluster3-gene
Genes (160): DBI, SFTPC, SSR2, MUC1, WIPI1, CLTA, MT-ATP6, WASHC3, PDGFD, SSR3, VMO1, NUPR1, KRTCAP3, MECOM, ABHD3, MT-ND4, MUC15, NEBL, CDS1, MT-ND1, PGLS, GPX1, TMEM243, EPCAM, CD24, KRT8, ALDH1A1, AGPAT2, RNASE4, PLA2G10, TMEM229B, TLCD2, GSS, COL4A4, PON3, MATN4, FTL, PRSS8, CLDN18, LRRK2, NOL10, SFTPB, HIGD2A, MYH14, LAMP3, HSDL2, CARS2, TFF2, ATP1A1, TMEM238, FABP3, EPDR1, CTSH, AREG, IRX1, ZDHHC3, SNX4, GPX4, NPNT, SLC16A6, NKX2-1, ATP1B1, DOK4, CLDN3, NOXO1, LGALS3, ACSL6, ATP6V1C2, SMIM5, ALAS1, ALCAM, PLCXD1, DRAM1, MME, PEBP4, CALM3, ANK3, SFTPA1, TMEM256, DSTN, RACK1, AVPI1, CUTA, ETV5, GSTA1, MT-ND3, INSIG1, MT-ND2, RASEF, GLRX5, ANXA1, PRDX5, AP1M2, PRR15L, MBIP, CPM, FABP5, KCNN3, PET100, TSTD1, MIF, CLDN4, PRDX1, SFTA2, TST, TSPAN15, MID1IP1, GSTT2B, ANO1, KRTCAP2, GSTK1, NECTIN2, MSMO1, P4HB, FRRS1L, SPINT2, C5, SQLE, SLC12A2, FGFR2, SLC39A8, PDPN, CTSZ, CNPY2, TMEM97, PLEKHB1, SLC34A2, RAB25, CLTB, ST6GALNAC4, HYI, BLVRB, CDH1, PKDCC, ELAPOR1, MAL2, NPC2, TMEM163, MGST1, TMEM50B, HHIP, SFTPD, CAT, ATP5MC2, ASAH1, IRX5, SERP1, FMO2, WFDC2, LCP1, CERS2, SDC4, KRT18, CLDN7, KRT7, EML4, NAPSA, SEC14L2, SLC22A31, PTPN13

Column: 10020_2025_1266_MOESM3_ESM.xlsx-cluster3-genes_no_LOC
Genes (173): TMEM256, MYH14, NPNT, MBIP, TSC22D1, CLTB, FABP3, TMEM229B, MME, FABP5, GSTT2B, SFTPD, CARS2, SLC12A2, ABHD3, MECOM, DBI, KRTCAP3, MAL2, CDS1, SYT15, PDPN, CLDN3, SSR3, INSIG1, TMEM50B, MT-ND3, PRDX1, ANO1, P4HB, NKX2-1, NPC2, MT-ND2, SERP1, AGPAT2, NOL10, DDT, ATP5MC2, AVPI1, SPINT2, PRDX5, NEBL, RASEF, TMEM243, COL4A4, RACK1, CLDN7, HIGD2A, MID1IP1, MUC1, GSTA1, ST6GALNAC4, MT-ATP6, PON3, CTSZ, SMIM5, ZDHHC3, WFDC2, CYP51A1, TMEM97, COX7B, TST, SLC16A6, CD24, ALAS1, ATP6V1C2, SEC14L2, LCP1, GSS, CLTA, PRR15L, ASAH1, SLC39A8, SDC4, PLEKHB1, NUPR1, CYP4V2, AP1M2, CERS2, LGALS3, SLC34A2, LAMP3, TSPAN15, CUTA, EPCAM, SLC22A31, BLVRB, PGLS, CNPY2, GPX4, TLCD2, KRT19, EML4, PKDCC, ANK3, MGST1, MT-ND1, VMO1, MATN4, HYI, FMO2, SSR2, SFTPA1, HHIP, NOXO1, SFTPC, KRTCAP2, LRRK2, MSMO1, ALDH1A1, PLA2G10, CLDN18, ANXA1, FTL, PEBP4, DRAM1, NECTIN2, HSDL2, CTSH, MUC15, CAT, KRT8, C5, H2AJ, FGFR2, CALM3, WIPI1, CLDN4, PDGFD, SQLE, TMEM238, ETV5, TSTD1, SFTA2, GLRX5, ATP5F1E, CPM, ACSL6, IRX1, FRRS1L, RAB25, ATP1A1, SNX4, GSTK1, CDH1, KCNN3, AREG, ELAPOR1, RNASE4, TMEM163, PTPN13, TFF2, PRSS8, WASHC3, DSTN, ATP1B1, GPX1, DOK4, KRT7, CXCL17, IRX5, NAPSA, ALCAM, EPDR1, PLCXD1, KRT18, GNAS, MIF, MT-ND4, SFTPB, RAB3D, SULT1A1, PET100

Column: 10020_2025_1266_MOESM3_ESM.xlsx-cluster4-gene
Genes (81): C1S, COL1A2, DHRS7, PCOLCE, MGP, RABAC1, PI16, PRRX2, CTSK, PPIC, COL6A2, RCN1, COL6A1, LHFPL6, PPIB, BGN, VIM, PLXDC2, EEF1B2, PLPP3, GPC3, NFIA, IGFBP5, UQCRH, SELENOP, LAPTM4A, ECM2, MFAP2, FSTL1, GSN, VCAN, TIMP1, GLT8D2, GLIPR2, FAP, ELN, NUPR1, ZC3H10, OAF, FKBP7, IGF2, CFH, MEDAG, LUM, FTH1, PDGFRA, BICC1, DAB2, C1QTNF7, COL14A1, TFPI2, SERPINF1, TIMP2, PDGFRL, MFAP5, COL5A2, DPT, FBLN1, MMP23B, IGFBP6, SERPING1, COL3A1, DLK1, OGN, CCDC80, SPARC, PTN, ITIH5, DCN, PLAC9, PCOLCE2, FBLN5, RBP4, IER3, FBN1, FGL2, ITM2B, CST3, MXRA8, COL6A3, COL1A1

Column: 10020_2025_1266_MOESM3_ESM.xlsx-cluster4-genes_no_LOC
Genes (86): PI16, ZC3H10, ELN, C1QTNF7, MMP23B, TIMP1, PPIB, COL5A2, RBP4, SERPINF1, PLAC9, FGL2, IER3, VCAN, OAF, PLPP3, COL14A1, SELENOP, SERPING1, FSTL1, DCN, MFAP2, FBLN5, GSN, SEC61G, LUM, COL6A3, PCOLCE, UQCRH, RPL27A, PLXDC2, RPL17, EEF1B2, IGFBP6, BICC1, PRRX2, FTH1, FAP, DAB2, COL3A1, MXRA8, NUPR1, LAPTM4A, GLIPR2, CTSK, CST3, MFAP5, COL6A2, IGF2, PDGFRA, FKBP7, GPC3, NFIA, TIMP2, ECM2, COL1A2, RPL14, CFH, PDGFRL, DPT, MGP, ITIH5, PTN, RCN1, C1S, DLK1, RABAC1, C1R, IGFBP5, LHFPL6, PPIC, FBN1, SPARC, ITM2B, BGN, COL1A1, GLT8D2, OGN, CCDC80, FBLN1, TFPI2, COL6A1, MEDAG, DHRS7, PCOLCE2, VIM

Column: 10020_2025_1266_MOESM3_ESM.xlsx-cluster5-gene
Genes (134): KRT18, PIK3C2G, GRTP1, MAPK13, ERMP1, F3, FCGBP, WFDC2, GCNT1, RBM47, CLDN10, SLC28A3, HERPUD1, KLF5, TPD52, HOOK1, EPCAM, ITPKC, SLC44A3, MGST1, IGSF5, SOX2, SPINT2, LY96, PLS1, MPZL2, SLC15A2, GALNT5, ANPEP, PDIA4, SLC31A2, VMO1, CLDN7, CD24, ARG2, PROM1, CCNG1, CLDN4, EHF, SH3YL1, NUPR1, NCOA7, CRISP3, ATP1B1, TSTD1, DNAJB9, PARD6B, KRT7, PRSS8, SAT1, PIGR, EMB, TNS4, CD55, VTCN1, TSPAN1, ACSM3, GMDS, TSPAN3, ZG16B, NDRG2, GNE, CLDN22, TRIM2, OSER1, PDZK1IP1, TPD52L1, CDH1, IQGAP2, PGLYRP1, GAMT, NIBAN1, AGR2, XBP1, CXADR, QSOX1, SLC12A2, ATF3, PLPP2, TACSTD2, BPIFB1, CLDN3, RUNX1, PRDX1, CDO1, ELF3, KCNK1, PCBD1, TFF3, FBP1, PRSS22, ATP5MC2, DSG2, HSPA5, SOX9, CFI, TST, ARID5B, SLC60A1, AVPI1, GATM, BTG2, RAB25, NANS, ECHS1, YOD1, GALNT3, SRSF5, PABPC1, SCGB3A2, SERP1, SDC4, STK17A, ACSS3, MET, CA8, SLC39A8, FOXA1, S100A2, ELF5, AQP5, RCAN1, KRT8, ELAPOR1, BZW2, SEC11C, ALDH1A1, PERP, SEC23B, ARFGEF3, SLC44A4, MAL2, AP1M2, LTF

Column: 10020_2025_1266_MOESM3_ESM.xlsx-cluster5-genes_no_LOC
Genes (141): IQGAP2, CLDN10, PARD6B, SH3YL1, SOX2, STK17A, SAT1, AGR2, MET, MAL2, NUPR1, RUNX1, ELF5, SLC39A8, PABPC1, WFDC2, ELAPOR1, SERP1, PLPP2, ARID5B, GCNT1, S100A2, SCGB2A2, FOXA1, BPIFB1, CXCL17, EMB, ATP5MC2, TMT1A, PROM1, SLC44A4, H2AJ, KRT18, GMDS, NDRG2, CLDN4, AP1M2, EPCAM, GAMT, TPD52L1, CDO1, NANS, SRSF5, ACSS3, ANPEP, TSPAN1, PLS1, ALDH1A1, SLC44A3, MAPK13, CXADR, SDC4, SCGB3A2, BZW2, KCNK1, DNAJB9, SEC11C, KRT7, RBM47, SLC31A2, PGLYRP1, TRIM2, YOD1, PCBD1, ELF3, DSG2, CDH1, GALNT3, BTG2, PRDX1, PRSS8, LY96, CLDN22, HSPA5, GATM, PDIA4, TFF3, TSPAN3, KRT19, HERPUD1, KRT8, CD55, VMO1, AVPI1, ZG16B, GRTP1, AQP5, SEC23B, MGST1, SLC15A2, DMBT1, TNS4, CLDN7, PIGR, CFI, PDZK1IP1, ARFGEF3, TSTD1, CCNG1, SPINT2, ERMP1, CD24, IGSF5, SLC28A3, KLF5, VTCN1, NCOA7, HOOK1, LTF, PRSS22, ATP1B1, SOX9, RAB25, CA8, PERP, ITPKC, PIK3C2G, TPD52, CRISP3, ACSM3, MPZL2, F3, ECHS1, CLDN3, ATF3, TACSTD2, EHF, XBP1, OSER1, FCGBP, NIBAN1, SLC12A2, FBP1, FXYD6, ARG2, GNE, QSOX1, GALNT5, SLC60A1, RCAN1, TST

Column: 10020_2025_1266_MOESM3_ESM.xlsx-cluster6-gene
Genes (114): GLIPR2, ATF3, CLIC4, ZYX, IGFBP5, CNN1, PGM5, SDC4, BTG2, FILIP1, NACA, NR4A1, MAPRE2, TAGLN, APOE, DRAP1, ELN, ADIRF, TUBB6, COL4A5, TCAP, LPP, COL4A1, VCL, TPM1, RAMP1, TIMP1, TGFB1I1, PRRX2, SDC2, IGFBP7, UQCRH, CAPN12, MSRB3, LHFPL6, SERPING1, SLC25A4, BGN, DBNDD2, MXRA7, RBPMS, MAP1B, RARRES2, MFGE8, SMTN, RCAN2, ERH, PARM1, DSTN, DES, WFDC1, NIBAN1, CCDC3, LAMA4, MGP, MYL6, MYLK, LGALS1, EFHD1, GUCY1B1, PPP1R12A, CAVIN3, FTH1, IRAG1, TPM2, SLC8A1, FLNA, KCNMB1, SMARCD3, HSPB1, PRKG1, FOS, CST3, SYTL2, CHCHD10, NEXN, PTN, MICOS10, SEMA5A, SH3BGR, SYNPO2, SEPTIN4, NOTCH3, CALD1, PKIG, EDNRA, PPP1R14A, CSRP2, ITGA7, MYH11, PLN, NET1, ACTG2, ISCU, CRYAB, PDLIM7, ARHGAP10, MEF2C, MUSTN1, RASL12, PSMD1, JUNB, ACTN1, SPARC, TLN1, ZEB2, GCSH, PMEPA1, PTP4A3, CKB, ID4, RRAS, ACTA2, HYPK

Column: 10020_2025_1266_MOESM3_ESM.xlsx-cluster6-genes_no_LOC
Genes (120): MICOS10, NIBAN1, DRAP1, ISCU, BGN, SH3BGR, GUCY1B1, SLC8A1, PGM5, ATF3, DES, APOE, CAPN12, CHCHD10, SLC25A4, VCL, ERH, PMEPA1, PPP1R12A, NOTCH3, ELN, PALLD, NET1, MSRB3, SYTL2, RASL12, SYNPO2, TIMP1, IGFBP5, IRAG1, SDC4, KCNMB1, TUBB6, MAP3K20, NR4A1, COX7A1, MYH11, HSPB1, SDC2, JUNB, LPP, CSRP2, MGP, CAVIN3, FOS, PRRX2, ACTN1, MYLK, BTG2, SEPTIN4, PARM1, FXYD1, PTP4A3, IGFBP7, PKIG, DSTN, WFDC1, PSMD1, CCDC3, HYPK, EFHD1, ITGA7, GLIPR2, RRAS, DBNDD2, NACA, FILIP1, FTH1, LHFPL6, ZYX, CALD1, PTN, SPARC, RARRES2, CNN1, ACTG2, RBPMS, UQCRH, PLN, MUSTN1, ACTA2, LAMA4, TPM2, COL4A1, CLIC4, LGALS1, ADIRF, RPL27A, TPM1, ID4, MAPRE2, MYL6, MEF2C, PPIA, PRKG1, MAP1B, TGFB1I1, NEXN, MFGE8, ARHGAP10, EDNRA, RAMP1, CKB, MXRA7, PPP1R14A, SERPING1, SEMA5A, TAGLN, CRYAB, SMTN, ZEB2, GCSH, TCAP, COL4A5, RCAN2, SMARCD3, CST3, PDLIM7, TLN1, FLNA

Column: 10020_2025_1266_MOESM3_ESM.xlsx-cluster7-gene
Genes (265): TNF, IL2RG, GPR84, JPT1, METRNL, MEFV, ARPC3, RAB8B, TLR2, FCGR3A, SH3KBP1, BCL2A1, ARHGDIB, SLC11A1, STK10, TNFAIP6, DOCK2, CAPZA1, CAPG, CYTH4, PSAP, GPSM3, SIRPA, TARS1, CSF1R, CMTM7, GSR, ARPC1B, GMFG, PDE4B, NIBAN1, CD86, GRB2, ATP6V1E1, HSP90AA1, PTPRJ, SLC2A6, PPT1, DENND4A, PTPRC, G0S2, CYBB, RAB32, CSK, SELPLG, PSTPIP1, HMGB2, CTSS, MXD1, TMEM170B, FCER1G, RETN, ALDOA, ARL11, PTPN1, SPI1, LYST, NFKBIZ, CAP1, BASP1, KCTD12, HSPD1, NAAA, TKT, VASP, TNFRSF1B, ELF1, SDCBP, SYK, SDS, HK3, ARPC5, FTH1, CTSB, IRF5, COTL1, MAPK6, RIPOR2, PDXK, WAS, DOCK8, S100A9, PICALM, BCL2L15, CD83, IL6R, S100A4, PRR13, MCL1, NLRP3, CFP, PIK3AP1, CD44, MS4A8, PFN1, DUSP6, KLHL8, PGD, IFI30, CSF3R, CSTB, HEBP1, HMOX1, BIRC3, EMP3, PAK1, ACOD1, RAC2, MYO1F, CORO1A, RASGEF1B, SUSD3, IFNGR2, PTPN18, HSPA8, TPMT, IL10RA, SAT1, UNC119, P2RY13, CYRIB, CLEC4A, CD53, WIPF1, GPX1, LACTB, HIF1A, CACYBP, ADGRE1, ARG2, ACTR3, PPP1R15A, PTGER4, LYN, BIN2, CD68, LGALS3, PLEK, GLIPR2, LCP2, SH3BGRL, EVI2B, SRGN, NADK, CD55, OAZ1, MYO1G, HCLS1, CTSZ, SLC1A5, TSPO, FERMT3, CD37, PSTPIP2, NFAM1, ICAM3, BAZ1A, LAPTM5, C5AR1, NFKBIA, GMIP, RHOG, SOD2, SLC43A3, FGR, MOB1A, EPSTI1, CYRIA, MSRB1, RAB31, ATP6V1A, LDHA, LCP1, CD74, DNAJB1, TPM3, ASRGL1, IGSF6, MCEMP1, ARPC4, PMAIP1, CXCL8, IL4R, EFHD2, PELI1, DOCK10, SMAP2, MILR1, FYB1, RNF149, TGFBI, TCIRG1, AIF1, GAPDH, ST8SIA4, LIPA, RGS19, FXYD5, LST1, SOAT1, ACTR2, NCF1, NCF2, TMEM154, APBB1IP, SNX10, BTK, SAMHD1, HCK, FGD4, PTP4A2, ALOX5AP, EMILIN2, TYROBP, CYTIP, RGS2, S100A8, NCKAP1L, PGK1, MAN2B1, UPP1, CHI3L1, ARPC2, LITAF, NFKB1, SYNGR2, TNFAIP3, IL1A, TIPE2, PNP, LAT2, DIAPH1, RGS10, HSPA6, LRRC25, FTL, ANXA1, SERPINB1, TLR4, REL, SAMSN1, CLEC4D, G6PD, PLAUR, TNIP1, BACH1, CFD, ARHGAP30, F13A1, GRN, STX11, PLBD1, IL1RN, NRIP1, HSPH1, FCN1, PTX3, DUSP2, TNFAIP8, PTPN6, PARVG, TAGAP, NCF4, UCP2, GYG1

Column: 10020_2025_1266_MOESM3_ESM.xlsx-cluster7-genes_no_LOC
Genes (278): PGD, ARL11, PAK1, MXD1, STK10, EMP3, CD53, ANXA1, GYG1, PFN1, CSTB, PSTPIP1, GMFG, PTP4A2, S100A4, IRF5, ICAM3, SH3KBP1, KLHL8, GLIPR2, DNAJB1, RAB31, RASGEF1B, GNG2, BACH1, MYO1G, CSF2RA, RHOG, HEBP1, NCF4, WAS, RNF149, NADK, C5AR1, ARHGDIB, PTGER4, SMAP2, SLC2A6, CD44, CXCL8, ACTR3, RIDA, TKT, FGR, LDHA, FCN1, PLEK, SH3BGRL, KCTD12, PLAUR, S100A12, IL6R, TCIRG1, TLR4, TNFAIP8, G0S2, SLC1A5, UNC119, CLEC4A, EMILIN2, IFI30, S100A9, DUSP6, BAZ1A, GSR, SAMSN1, DENND4A, NCF2, PTPRC, PICALM, EPSTI1, TGFBI, LCP1, CAPZA1, MEFV, LAPTM5, TMEM170B, PPP1R15A, SPI1, PSTPIP2, BIRC3, CYTIP, CD68, HMOX1, RAB8B, DOCK8, FTL, SIRPA, IL1RN, IL2RG, MILR1, NFKB1, CYBB, CD83, PRR13, S100A8, TLR2, SLC43A3, REL, FXYD5, PGK1, PMAIP1, CFD, TSPO, ARPC5, ASRGL1, PTPN18, TPMT, LITAF, CD86, TNIP1, HIF1A, CAP1, TNFRSF1B, SAMHD1, FERMT3, BTK, ARPC4, HSPD1, PELI1, SDS, BCL2L15, TYROBP, NFAM1, LST1, ARPC3, AIF1, DOCK2, GPX1, ATP6V1E1, NLRP3, CSF1R, EFHD2, BCL2A1, MPEG1, SDCBP, CCL15, SELPLG, CMTM7, SYNGR2, LACTB, P2RY13, BASP1, RETN, APBB1IP, PTPN1, CCL3, CYBA, MS4A8, STX11, CTSS, F13A1, NIBAN1, ARG2, LYST, IL10RA, FCGR3A, CYRIB, SERPINB1, SYK, IL4R, WIPF1, METRNL, PDE4B, HCK, TIPE2, PARP6, ACTR2, ATP6V1A, CSK, UPP1, ADGRE1, TNFAIP3, ELF1, JPT1, LCP2, IL1A, CSF3R, RGS10, HK3, HSPA8, GRN, ARPC1B, TNFAIP6, NCKAP1L, ARPC2, PSAP, ARHGAP30, GPSM3, CYTH4, LRRC25, CFP, HSPA6, LYN, LGALS3, PPT1, SUSD3, ALDOA, GRB2, HCLS1, PLBD1, TPM3, SNX10, MCL1, DIAPH1, PNP, HLA-DMB, PTPRJ, IFNGR2, RIPOR2, NCF1, MCEMP1, NFKBIZ, SAT1, PTPN6, CD74, LAT2, RAB32, NAAA, TMEM154, ACOD1, BIN2, SOD2, CD55, TARS1, DUSP2, DOCK10, OAZ1, PTX3, MOB1A, SRGN, MAN2B1, FTH1, PYCARD, CCR1, SLC11A1, SOAT1, RAC2, UCP2, CLEC4D, GMIP, COTL1, HMGB2, LIPA, PDXK, CHI3L1, FGD4, ST8SIA4, GAPDH, LILRA6, HSPH1, CYRIA, MYO1F, CTSB, HSP90AA1, ALOX5AP, MAPK6, FYB1, CACYBP, RGS19, RGS2, EVI2B, PARVG, PIK3AP1, G6PD, NRIP1, TNF, CAPG, CTSZ, TAGAP, GPR84, CD37, FCER1G, NFKBIA, MSRB1, VASP, IGSF6, CORO1A

Column: 10020_2025_1266_MOESM3_ESM.xlsx-cluster8-gene
Genes (110): TIMP2, PLPP3, SELENBP1, NEXN, TGM2, COL6A3, BGN, LOXL1, PPP1R14A, ZYX, TMEM119, PMP22, FIBIN, TIPE3, GSN, COLEC12, ITIH5, ELN, KCNJ8, CRYAB, AOX1, APOE, F2R, LAMA4, DKK3, APOC2, ALDH1A1, YPEL5, TCF21, COL3A1, COL6A2, LAMC1, COL1A2, MFAP4, S100A13, PHEX, MGP, REM1, CALD1, VEGFD, SVEP1, SLIT3, LBH, MEOX2, EPHX1, CAMK2N1, MBNL2, SPARC, PKIG, LIMCH1, HTRA4, NR2F2, ECM2, NUPR1, REV3L, PCOLCE, EDNRA, SPON1, RNF112, AP2S1, NID1, GPM6B, FSTL1, SPOCK1, IGFBP2, FN1, MXRA7, NID2, C7, IGF2, GSTM3, LIMS1, PTPRD, MACF1, S100A16, PLAC9, SPPL2A, FMO2, MYH10, CFH, PLXDC2, ENPP2, DHRS7, GPC3, OGN, LHFPL6, COL5A2, GYG1, RBP4, SEPTIN7, MMP23B, ITGA8, LAPTM4A, ANGPT1, ADAM9, CCDC80, ABCC9, NPNT, COL13A1, CDH11, WASF3, COL6A1, ASPN, FHOD1, FGF7, SERF2, COL1A1, FHL1, CA3, ROBO2

Column: 10020_2025_1266_MOESM3_ESM.xlsx-cluster8-genes_no_LOC
Genes (116): COL3A1, APOE, GPC3, ITGA8, NPNT, SLIT3, FSTL1, SPON1, SPPL2A, S100A13, NID2, LAMA4, COL6A1, LIMS1, ROBO2, RAP2C, GSN, FGF7, ELN, FHL1, S100A16, WASF3, MYH10, MACF1, PPP1R14A, PLAC9, CFH, GPM6B, REM1, LAPTM4A, FMO2, AP2S1, MMP23B, COL5A2, OGN, AMBP, RNF112, MBNL2, ECM2, FN1, MGP, APOC2, SULT1A1, LBH, SPARC, SVEP1, TCF21, REV3L, CALD1, GSTM3, TMEM119, LY75, ANGPT1, MEOX2, ITIH5, C7, PMP22, HTRA4, SELENBP1, NR2F2, COL6A2, PKIG, DKK3, TGM2, CA3, COLEC12, BGN, ADAM9, CCDC80, SERF2, CAMK2N1, COL13A1, LAMC1, PTPRD, PLXDC2, LHFPL6, LIMCH1, NEXN, NID1, F2R, CNN2, FHOD1, DHRS7, COL1A2, AOX1, KCNJ8, PHEX, CRYAB, SEPTIN7, PCOLCE, RBP4, YPEL5, GYG1, TIPE3, COL1A1, VEGFD, NUPR1, ALDH1A1, IGF2, MFAP4, ENPP2, TIMP2, ZYX, GSTM1, COL6A3, ABCC9, IGFBP2, ASPN, MXRA7, EDNRA, EPHX1, CDH11, SPOCK1, FIBIN, PLPP3, LOXL1

Column: 10020_2025_1266_MOESM3_ESM.xlsx-cluster9-gene
Genes (122): INSR, CH25H, UBC, EEF1G, BTG1, ANXA1, PABPC1, PRRG4, IER3, PERP, LAMB3, MPZL2, EEF1D, KIF21A, CKB, CDO1, PTPN13, MT-ND4, TNS4, PRNP, RAMP1, SAT1, G0S2, ERRFI1, DSP, KRT18, ISYNA1, GAPDH, KCNK1, ATP5MC2, WNT6, AQP4, MT-ND3, FMO2, CST3, SOX2, PLTP, UGT2A1, GPC3, TP63, FGFR2, COL18A1, EEF1B2, LMO4, LAMA3, AQP3, TGIF1, DYRK3, KRT5, COL17A1, PDGFC, ATF3, LIMA1, ITGB4, S100A14, TFF3, NIBAN1, EIF3M, KRT15, ZC3H10, PNRC1, PDLIM1, TUBA4A, NPM1, CMBL, FXYD3, ATP1B1, CLCA2, TSHZ2, PRSS22, ATP13A3, MARCKSL1, TSTD1, F3, EXT1, SDC4, LGR4, AQP5, ACSL3, HERPUD1, SLC2A1, KRT7, KLF5, S100A2, SULT1E1, DDR1, TST, STK17A, FTL, GLUL, TOB1, FOXA1, ETS2, DLK2, HSP90AB1, PSMG4, SNRNP25, TAX1BP1, FERMT1, TGM2, NACA, KNG1, EHF, SPINT2, NOP53, KRT17, GRTP1, RAP2B, NRG1, EEF1A1, EIF3E, PON3, CROT, TPT1, EEF2, NQO2, FHL2, MET, RACK1, PFDN5, SLC1A5, CXADR

Column: 10020_2025_1266_MOESM3_ESM.xlsx-cluster9-genes_no_LOC
Genes (143): TOB1, PRNP, LAMB3, ATP1B1, EEF1A1, PTPN13, LMO4, ETS2, NRG1, FGFR2, PLTP, PON3, KRT19, DYRK3, PNRC1, DLK2, SDC4, EEF1D, PABPC1, COL17A1, RAP2B, SKIC8, TNS4, DDR1, SAT1, PRSS22, RPL17, FTL, AQP3, EEF1B2, FXYD3, PRRG4, RPS15, GAPDH, KRT5, ANXA1, RPS28, RPL27, RAMP1, PFDN5, TAX1BP1, NIBAN1, BTG1, STK17A, GSTA4, CKB, GPC3, SCGB2A2, DSP, LIMA1, PERP, RPS23, CXADR, SLC2A1, ATP5MC2, S100A14, RPL37A, HSP90AB1, ATF3, GLUL, NPM1, UGT2A1, FOXA1, PDLIM1, KRT17, EXT1, NOP53, UBC, PSMG4, MT-ND4, AQP5, G0S2, TST, KCNK1, RPL39, CDO1, SLC1A5, ANXA8, F3, TPT1, TGIF1, RACK1, FERMT1, KRT14, COL18A1, SULT1E1, ATP13A3, TP63, MT-ND3, FHL2, CH25H, EEF1G, ZC3H10, GRTP1, KNG1, AQP4, KRT13, ITGB4, CLCA2, SPINT2, SNRNP25, TUBA4A, LAMA3, CROT, KRT15, ERRFI1, RPL14, KLF5, HERPUD1, WNT6, EEF2, TSC22D1, CLU, CMBL, TSHZ2, KIF21A, TGM2, RPL27A, PDGFC, IER3, KRT7, DST, EIF3E, MET, CST3, EIF3M, KRT18, SOX2, FMO2, EHF, ISYNA1, TSTD1, INSR, NQO2, MARCKSL1, NACA, S100A2, TFF3, COX4I1, LGR4, MPZL2, TMT1A, ACSL3

Column: 10020_2025_1266_MOESM3_ESM.xlsx-cluster10-gene
Genes (67): GJA1, LRRC8C, CXCL12, TCN2, SELP, ELK3, SLC2A3, ENG, FLI1, RPS6KA3, CDH13, VIM, TPM3, S1PR1, ECSCR, CAVIN3, CD9, ETS1, ACKR1, MMRN2, ITGA5, FAM110D, CLEC3B, CDH5, TFPI2, PTPRB, PALMD, FLT1, RASIP1, CD34, PLEKHO1, SCARB1, PLVAP, EHD4, TGM2, PREX2, RAMP2, CALM1, CD59, TEK, TM4SF1, IFNGR1, VWF, EMP1, NOS3, NPDC1, F8, SLCO2A1, ABCG2, ADAM15, CLEC14A, MEF2C, B2M, THBD, ADGRG1, SOX17, PLK2, LMCD1, ADGRL4, MBNL2, PECAM1, SNTB2, ITGA6, ANXA2, ROBO4, CYYR1, EMCN

Column: 10020_2025_1266_MOESM3_ESM.xlsx-cluster10-genes_no_LOC
Genes (74): CDH5, F8, TFPI2, SELP, MMRN2, TGM2, VWF, ITGA6, ADGRG1, CYYR1, FAM110D, ENG, ECSCR, ANXA2, CLU, TEK, CLEC14A, SOX17, EHD4, RPS6KA3, ELK3, CD34, FLI1, PREX2, MBNL2, B2M, EMCN, GJA1, PLK2, ADGRL4, IFI27L1, CRIM1, PLVAP, FLT1, TCN2, ETS1, PTPRB, SCARB1, ACKR1, RASIP1, RPS28, CXCL12, PLEKHO1, PALMD, RAMP2, ADAM15, SLCO2A1, CD9, CD59, SLC2A3, TM4SF1, EMP1, ABCG2, THBD, LMCD1, CCL14, NPDC1, RPL14, S1PR1, ITGA5, LRRC8C, CDH13, SNTB2, TPM3, VIM, NOS3, PECAM1, MEF2C, ROBO4, IFNGR1, CALM1, CLEC3B, PLAAT3, CAVIN3

Column: 10020_2025_1266_MOESM3_ESM.xlsx-cluster11-gene
Genes (78): MYLK, YBX1, RASSF8, PPP1R14A, NEXN, GREM1, DKK3, EMP3, FGF18, TGFBR3, TPM2, REXO2, MXRA7, CNN1, CHCHD10, SEMA3C, COL6A1, COL5A2, DCN, ACTA2, APOE, SYNE1, MIF, TPM1, EIF4G2, TNFRSF12A, LPP, MYH11, PDLIM4, NET1, EIF4EBP1, MYBPC2, GEM, WFDC1, LSM7, PDLIM1, THBS1, MYH10, NES, PTMA, PTGIS, FHL1, CALD1, DES, PID1, ATP5ME, ADAMTS1, HYPK, TAGLN, ELN, PSMA7, COL14A1, PDLIM3, IGFBP5, HACD1, FSTL3, PMEPA1, MYL6, MICOS10, ABCC9, COL12A1, LTBP1, CRYAB, F2R, CD44, S100A10, LGALS1, COL4A1, COL3A1, ACTG2, F2RL2, IGF2, HHIP, MAP1B, TNC, LMNA, TGFBI, MEDAG

Column: 10020_2025_1266_MOESM3_ESM.xlsx-cluster11-genes_no_LOC
Genes (82): DCN, GREM1, COL14A1, CNN1, TUBB2A, COL3A1, TPM1, F2R, TNFRSF12A, ADAMTS1, NES, APOE, PMEPA1, MICOS10, CRYAB, REXO2, FHL1, LMNA, MYL6, WFDC1, HYPK, EIF4G2, FSTL3, IGF2, PDLIM4, LPP, PID1, PSMA7, PTGIS, ACTA2, EIF4EBP1, SELENOM, NET1, MYH10, COL4A1, COL12A1, LTBP1, CD44, MYH11, ABCC9, F2RL2, MIF, EMP3, TAGLN, GEM, HACD1, TGFBR3, PDLIM3, PTMA, TPM2, THBS1, MXRA7, TGFBI, COL6A1, CHCHD10, ATP5ME, DKK3, IGFBP5, FGF18, MYBPC2, LSM7, DES, MEDAG, RASSF8, MYLK, PDLIM1, SYNE1, SEMA3C, YBX1, LGALS1, COX6A1, CALD1, TNC, NEXN, MAP1B, SEM1, COL5A2, ACTG2, ELN, HHIP, S100A10, PPP1R14A

Column: 10020_2025_1266_MOESM3_ESM.xlsx-cluster12-gene
Genes (98): SUB1, PSTPIP1, CREM, SYTL3, GIMAP1, HSPD1, BTG1, TAGAP, TNFRSF1B, EIF1, PPDPF, UBB, SAP18, GPX1, STMN1, RIPOR2, LCP2, CACYBP, KCTD12, CD7, SRGN, GMFG, ARPC2, SEPTIN6, EIF3E, PTPRCAP, BIRC3, RGS1, SLA, RACK1, H3-3B, CXCR4, PNRC1, PTPRC, ARHGDIB, TUBA4A, PARVG, EMP3, CD3G, LIMD2, TRA2B, HMGB2, EEF1G, SSH2, CD3D, IFI16, ABRACL, SAMSN1, IQCN, CD37, NR4A2, STK17B, SIT1, PLAC8, GPSM3, EEF1B2, UQCRH, FYB1, PSMG4, SATB1, ODC1, RGS2, HSP90AB1, LTB, B2M, TLE5, NACA, PSMB9, PTPN18, EIF3K, SSR4, LAPTM5, SKAP1, ATP5MG, SELL, CD3E, RAC2, ATP5MC2, CORO1A, ZC3H10, PDE3B, ARPC1B, PSMB8, IL7R, LCP1, EIF3G, TPT1, IL2RG, HCST, MT-ND3, ETS1, CD79A, TNFAIP3, DUSP2, TPM3, PFN1, CD53, SLC2A3

Column: 10020_2025_1266_MOESM3_ESM.xlsx-cluster12-genes_no_LOC
Genes (113): H3-3B, IFI16, SYTL3, FYB1, EEF1G, EEF1B2, EIF3G, SATB1, EMP3, H2AZ2, RPL27, CORO1A, GIMAP1, LTB, UBD, TUBA4A, PTPN18, RAC2, CREM, CD79A, IFITM1, STMN1, NR4A2, CD3E, RIPOR2, CACYBP, RPL37A, HSP90AB1, B2M, STK17B, LAPTM5, SAMSN1, PDE3B, RPS28, CD53, UQCRH, TAGAP, PNRC1, SKIC8, GPSM3, SRGN, SLC2A3, PLAC8, ATP5MG, SUB1, GPX1, HCST, RPL39, TNFAIP3, ZC3H10, TRA2B, PTPRC, PTPRCAP, SSR4, HSPD1, DUSP2, PPP1CC, ABRACL, PSMG4, ARHGDIB, ODC1, GMFG, ARPC2, GIMAP5, RGS1, EIF3K, LIMD2, EIF1, PARVG, SELL, CD7, PFN1, EIF3E, RACK1, RPS23, TNFRSF1B, CD3G, KCTD12, SLA, SKAP1, PSMB9, ETS1, RPL14, SIT1, TPT1, CD3D, CD37, SAP18, BIRC3, SEPTIN6, RPS15, CXCR4, PSMB8, ATP5MC2, NACA, HMGB2, BTG1, MT-ND3, ARPC1B, PPDPF, TPM3, RGS2, PSTPIP1, TLE5, UBB, IL7R, IL2RG, SSH2, RPL17, LCP1, LCP2, RPL27A, IQCN
